Paper: PMC8252845 (part 50 of 57)
Gene lists read by software from the paper's tables and supplementary files (Rummagene). Names were converted to human gene symbols, whatever the organism studied; row order is not kept.

Column: mmc5.xlsx-TotalGO-Unnamed_703
Caption: Multimedia component 5
Genes (65): CDK19, PKN2, TREM2, CAV1, PDLIM7, RASSF2, SATB2, SATB1, PTEN, IL13RA1, EIF4G1, RPS6KA4, FZD5, ATG5, GNAI3, GADD45A, ROCK1, FOXC1, IDH1, EFNA3, FOXP1, MECP2, HDAC8, INSIG1, SIAH1, FGFR1, PRAP1, LIMK1, ETV1, ZEB2, TCEAL1, FURIN, MAGI2, LOXL2, TOPORS, AR, FGG, DKK3, PCGF2, TNFAIP3, FOXO4, RXRA, MAP3K7, PIK3C2B, TLE4, LRRFIP1, LCOR, APAF1, MAGEA2, CCNE2, SFRP4, BCL7A, MYBL1, DRD1, YOD1, NR1H4, POR, RBL1, TP73, TRIM32, PTPN11, TRAPPC2, TBXA2R, WEE1, HIF1A

Column: mmc5.xlsx-TotalGO-Unnamed_704
Caption: Multimedia component 5
Genes (66): VIM, HSPG2, PTK2, HOXB3, TRAF3, STX16, LCOR, PLAUR, HDAC9, GATM, RORC, CARHSP1, SEMA4D, SET, MYLIP, ESR1, HDAC2, TTF1, DAXX, CRTC1, FUT8, ENG, FOXO1, SMURF1, CDC40, ANG, BCAR1, MAP3K12, BTK, PSMD9, SHC1, SRC, CPEB3, IFIT2, SMARCA4, SYCP1, NPAS3, KLF6, TBXA2R, HSF2, SKI, HMGA1, GDF5, BCL10, AKT2, TGIF2, MTHFR, AMOT, KDM5B, HTR1B, APAF1, BRD7, CDC42, NR4A3, ROBO1, IL10, TAP1, PLS1, EIF4G1, PAX6, NFIB, MAPK9, FGFR1, FANCA, NOVA1, PRDM1

Column: mmc5.xlsx-TotalGO-Unnamed_705
Caption: Multimedia component 5
Genes (65): CHD4, NFAT5, CCR6, PCGF2, RAC1, IRAK1, ERCC2, NEO1, RAN, IFI27, POR, HIPK1, PODXL, TFAP2A, DKK1, PRKCD, MAPK9, MAP2K3, GRM4, EIF3A, SMARCA4, KLK6, BMPR1B, SEMA4D, REPIN1, BRMS1, IRF4, INPP5D, PKP4, ICOSLG, PRKACB, ARHGEF2, DNM1L, NCOA3, AGO1, NR5A2, ATF4, ALOX5, THRB, HOXB3, ADAR, NFIA, IKBKB, MATR3, RHOA, RPL11, JAK3, BBC3, GDNF, ARFIP1, CDKN1C, HDAC6, SDC4, MAF, CRKL, NR2E1, MEN1, XRCC5, TET1, MAP3K12, PTEN, CD24, TFAM, TGFBR1, PTHLH

Column: mmc5.xlsx-TotalGO-Unnamed_706
Caption: Multimedia component 5
Genes (63): SMAD5, MAP3K9, SH3BGRL, FHIT, PBX2, ATG5, HSPA8, BAG1, STAT1, BDNF, IGF2, POMC, BMPR2, LRRFIP1, BRMS1, CSNK1A1, KPNA4, ROS1, TLR4, VAV3, MBNL3, RASSF1, STAT5A, UPF2, HOXB3, TAB2, XIAP, GIT1, DNM1L, WEE1, GPS1, ILK, CASP7, STK4, ETV1, PBX1, SATB2, LRIF1, SMARCA4, PRP4K, MECP2, CPEB3, PPM1A, POSTN, SOD2, MYADM, CEMIP2, FOXP1, IMPDH1, CAMK2D, PHLPP2, CXCR6, RBL1, FKBP1B, AMOT, BTK, MT-CO2, COPS8, DHFR, FGG, FGFR2, SNCG, PRKCZ

Column: mmc5.xlsx-TotalGO-Unnamed_707
Caption: Multimedia component 5
Genes (64): MAP3K7, FOXE1, NDRG2, EIF4G1, MUC1, L1CAM, RDX, ACTG1, HRAS, RAD50, ITGA11, SPRED2, ECHS1, IFI27, ZEB1, TRADD, TWF1, KDM2B, SNAI2, NCOA3, ESR1, PRDM1, FGFR1, RAB23, KDM2A, TGIF2, PTGS2, MEF2A, FOXP1, ING4, MAP3K9, TTK, ACVR1B, BRCA2, ANP32A, SMARCA4, TSPAN14, SHC1, GRB2, ERCC2, FHIT, AKT2, KLF4, PDGFC, DMD, ACSL4, NFYC, JUN, CCND3, DIRAS3, DAPK3, PSAP, CDX2, RAX, PLS1, SPDEF, HMGB1, ABL1, PAX6, STMN1, MAFB, SIRT6, TFAM, NR1H4

Column: mmc5.xlsx-TotalGO-Unnamed_708
Caption: Multimedia component 5
Genes (66): COL10A1, MAP3K9, BRMS1, TIA1, LIN28A, EMSY, CARD11, DKK1, SEL1L, RAB13, CD44, TBXA2R, BMP2, RTN4, AKT1, TET2, NTF3, CYP2C19, TREM2, SEMA4D, IGFBP3, EXOSC2, ANP32A, POLD1, ATG7, ARID2, SRGAP2, SNAI2, MUC1, GADD45A, SYCP1, ILF2, RUNX2, TRIM32, MTOR, RNF2, ETS1, SP7, RBFOX2, SUFU, BTRC, PBX3, IFNB1, EIF3A, ACSL1, JARID2, CDKN2A, CDK1, ETV1, E2F5, NDRG2, FGFR3, DHFR, ARIH2, AKT2, MYO10, AR, RELA, TRAF6, BTK, MAMDC2, TSPYL2, ANK2, E2F1, PAX3, TSPAN1

Column: mmc5.xlsx-TotalGO-Unnamed_709
Caption: Multimedia component 5
Genes (65): MTDH, FZD5, KDM4A, DVL1, PDGFA, INPP5A, PTPRD, CSNK1A1, WASF3, SP7, CCN1, ITGB3, BECN1, AKT1, RUNX2, FKBP5, TLR4, SFPQ, HDAC9, PAX3, HSPG2, SOCS4, SERPINH1, FOXO4, FXN, CSF1, HOXB3, CCNF, CREBZF, MEN1, NTF3, WNK1, PADI2, CHUK, ESR1, HRAS, FOXP1, YES1, ZNF217, STK40, UBE2C, SMAD1, BMPR1A, LCOR, CDKN2A, XRCC5, MAPK9, MAGEA2, PIM1, PMEPA1, CROT, NRAS, MYD88, HTR1B, IL34, PRKAR1A, SH3GL2, BRCA1, MAP3K7, IRF9, RNASEL, TNF, BCL6, DHFR, TAF9B

Column: mmc5.xlsx-TotalGO-Unnamed_710
Caption: Multimedia component 5
Genes (64): BMF, HDAC1, E2F6, LDLR, CD40, PDCD10, TAB3, SMN1, IRF5, RASSF8, IRAK1, YBX1, SYCP1, NFYC, SNCA, FAM91A1, ABCA1, HIPK1, PTK2B, TRIM32, ENG, ZEB2, P4HB, PIK3CD, CARD11, E2F5, DCUN1D2, SLC26A3, ONECUT2, TXNIP, HIVEP2, SPDEF, IL34, LGALS9, ITGB3, MRPS27, SMAD4, MYB, STOML2, GDF5, VIM, MUC1, NFIA, E2F2, BAMBI, ACSL1, SMURF1, SATB1, SMARCA4, UBE2A, FLI1, SIRT6, BRCA1, ZNF493, DND1, BNIP3, ERN1, FMR1, GDNF, PBX1, RHOA, CDC27, BDNF, XRCC5

Column: mmc5.xlsx-TotalGO-Unnamed_711
Caption: Multimedia component 5
Genes (64): TRAF6, HSPA1B, DIO1, CARD10, NR0B1, TGM2, ZEB2, DAXX, AGO1, PKN2, RASAL2, SND1, LIN28A, PTPN1, HDAC9, WWC1, TDG, MAGEA2, TGIF1, DEK, FOXJ3, MMP9, ACTB, VAV3, SIAH1, NRAS, ZNF28, HMGA2, PPP1CC, FGFR2, RXRA, CDKN2A, NR1I2, OTUD7B, CIT, CD44, RERE, EIF4E, CDK8, EIF4G1, KLF12, THSD7A, XIAP, SYNCRIP, GNA13, ANXA2, TRAF3, CXCR6, NFAT5, MAPK8, ADAM12, GPS1, SRC, COL5A2, HMGA1, TGFBR1, RAN, BMPR1B, ONECUT2, BCL2, VIM, NKX3-1, KRCC1, PPP2R5E

Column: mmc5.xlsx-TotalGO-Unnamed_712
Caption: Multimedia component 5
Genes (64): NLK, CD151, CXCL12, JUN, SSX2IP, RPL11, RXRA, TGFBR1, PIAS3, TCF4, NFAT5, HIF3A, BRCA1, FOXO4, TRAF3, ERGIC3, LIMK1, DHFR, HIF1A, PCNA, LRIF1, FMOD, S100A8, IKBKE, ABL1, HRAS, GRB2, SMAD1, RHOBTB1, ZNF652, TOMM20, SET, SATB2, L1CAM, OSBPL6, GDNF, KLF6, SRGAP2, ZNF254, LZTS1, HIPK1, H2AX, PBX2, BCL10, PIK3R1, PAX6, SYK, SLC2A1, FASLG, RAN, FOXC1, TET1, SNAI3, CHD9, HNRNPA1, SFRP4, NR1H4, TNF, E2F5, SHC1, AGO4, RTN4, PRKAA1, TNKS2

Column: mmc5.xlsx-TotalGO-Unnamed_713
Caption: Multimedia component 5
Genes (67): PSMD9, PBX2, CUL5, NFAT5, PLAU, FOXE1, HNRNPA3, APAF1, TGFBI, SECISBP2, CCDC88A, MAGI2, RUNX2, BMP7, AGPAT2, CHD9, SOX5, SRGAP2, TNFRSF11A, DICER1, IL10, POU2F1, SYNCRIP, CAPRIN1, MYBL1, FGFR2, CCN1, LGR4, POR, NR1H4, FGFRL1, CHD4, PTK2B, TRIM32, NET1, OTUD7B, MPL, BTRC, MAFB, EGLN1, NTF3, MYD88, TP53BP2, TFAM, GDF5, RBL1, ARHGEF2, ETS1, IL25, COL5A1, TTK, S100A9, ILF3, ANG, NFIB, SHC1, BMPR2, JAK2, CDKN1A, HOMEZ, PTP4A1, PCDH9, MRPS27, MTDH, RNF123, ONECUT2, KLF6

Column: mmc5.xlsx-TotalGO-Unnamed_714
Caption: Multimedia component 5
Genes (66): RNF123, RNF43, DDR1, GSTP1, GNAI3, TGIF2, HDAC9, TCF7, DPYD, MT-CO2, RAB11FIP2, GLI3, STK4, TNK2, PHLPP2, SPIN1, STMN1, BAG1, TCF21, EIF4E, ERN1, PTHLH, YES1, OTUD7B, BCL11A, PTEN, KLF4, ATF4, ZNF611, TIA1, BRPF3, ESRRA, GRB2, DLL1, TFAM, TNF, DNMT3B, HMGA1, YBX1, DAXX, PBX3, XPA, RASSF1, AGTR1, ZNF217, IL34, ACTR2, AMD1, SNCA, SEMA4D, LRIF1, AKT1, IRF4, IRF7, GATA3, PRDX6, VGLL4, RBFOX2, HDAC2, MAP3K12, FOXE1, PRKAR1A, TAP1, HSD17B1, PICALM, PRKACB

Column: mmc5.xlsx-TotalGO-Unnamed_715
Caption: Multimedia component 5
Genes (65): ETS1, SUFU, RNF43, RET, CDC14A, YWHAZ, WEE1, NCOA1, CDKN1C, HMGA2, EDN1, TRAK1, TNFSF11, GRM7, BAP1, ACTG1, XPA, DYRK2, TRIM24, IKBKB, FKBP1B, ADAM9, TFAM, MASTL, ABL2, ETV1, RBFOX2, DR1, NCOA3, FGG, ZEB2, DNMT3B, ATF6, DKK1, JPH2, IRF2, TXNIP, PDCD10, SOX5, GDNF, TTK, RERE, MED13, MAP3K9, FOXG1, TP73, GADD45A, SMAD5, IKBKE, CDK19, AR, SDC4, RPL11, RHOA, TSPYL2, BMPR1B, RBBP4, CCN1, AMOT, ZFP36, LEFTY2, PTPN1, SLC34A2, SMAD1, CRKL

Column: mmc5.xlsx-TotalGO-Unnamed_716
Caption: Multimedia component 5
Genes (67): BMPR2, DUSP10, TNFRSF11A, ACVR1B, ESR1, GNA13, SOCS6, RASSF2, CDC40, RXRA, TRAK1, PODXL, PADI2, PLAU, TLR4, ANK2, CROT, NAIP, IKBKE, MYO10, HIF1A, PIM1, MTPN, MAOA, FRAT1, COPS5, DMD, ERBB4, BMPR1A, FGFR2, BRAP, DET1, IRAK1, RASSF5, HSPA8, NABP1, CCN2, CHUK, DRD1, VLDLR, RHOBTB1, GRB10, SATB2, OTUD7B, HSPG2, PPARA, SYK, CD44, GNAI3, SATB1, PRAP1, TNKS2, ID1, ERBIN, COPS8, RAB23, PLS1, NCOA3, CCND3, TDG, CDX2, ITGB1, AKT1, FAS, PRKCH, RPS7, SHANK2

Column: mmc5.xlsx-TotalGO-Unnamed_717
Caption: Multimedia component 5
Genes (66): ILF2, MAP2K7, DYRK1A, HTR1B, PIAS3, TNF, EIF4G1, UBE2I, TGFB2, SGPL1, CCDC88A, KLF4, PAK4, FOXP3, PTTG1, BDNF, OSTF1, WWC1, NR2E1, PRKCZ, BMPR1A, INPP5D, PTEN, STMN1, ABCC2, SECISBP2, HMGA1, PRKCH, KLF6, JMY, PDE7A, PSMD9, FOXO1, SHC1, SPDEF, FLI1, DEDD, HDAC1, ADAMTS6, STK4, CHD9, CAV1, NFIA, MRPS27, SIVA1, NAA10, LCORL, SEL1L, MEF2A, CPEB1, BCL2L11, SFPQ, DOCK4, TNFRSF11A, YES1, CSNK1A1, IARS1, RAD23B, UBR5, ABCA1, PAX6, BTRC, ATG4A, ITGB3, TET2, FOXM1

Column: mmc5.xlsx-TotalGO-Unnamed_718
Caption: Multimedia component 5
Genes (67): SIVA1, MEF2C, LIN28A, SHANK2, PLAUR, NR3C2, HSPA1B, MYD88, CTNND1, DAPK3, RAD50, ADAMTS9, ILF3, EIF4G1, PEA15, MTPN, PAK4, MEN1, ATG5, HNF4G, IRAK1, HELLS, WWC1, BCL2, ENG, CASR, IGFBP3, ACSL1, IER2, CCN1, BBC3, COL4A1, PICALM, LATS2, MMP9, ATG7, IRF5, SCAI, XIAP, BCL11A, SREBF1, SP1, CD40, NCOA3, LDLR, DPYD, NFAT5, TRAF6, TGFBR1, SMAD5, CCN5, MYBL1, QKI, FMR1, CENPF, RHOA, HNRNPK, SEMA4D, WWP1, OTUD7B, TFAP2A, EYA1, IL6, PBX1, SFRP4, ANAPC16, AR

Column: mmc5.xlsx-TotalGO-Unnamed_719
Caption: Multimedia component 5
Genes (66): RAD51, PKN2, HDAC2, ZNRF3, CDKN2A, DRD1, PROS1, FOXO3, RBBP8, S100PBP, IL10, DR1, BTRC, MMP9, SNX6, PTPN11, WWP1, ROBO1, RHOA, ESR1, HDGF, PRP4K, JPH2, RCAN1, NF1, PRDM1, HDAC8, FGFRL1, SP1, SLC2A1, SOCS1, ACVR1B, FLOT1, PHLPP2, HOXB3, PIK3R1, H2AX, DKK3, RNF43, NRF1, HRAS, DOCK4, SATB2, PDGFA, BMPR1A, SRR, JUN, SHANK2, ABL1, MAGEA3, ZEB2, PBX2, FOXO4, HSPG2, GNAI1, PDLIM7, EIF4E, ERN1, FOXG1, PTPN14, ACTB, MCM8, SYK, POSTN, IRS2, RAB18

Column: mmc5.xlsx-TotalGO-Unnamed_720
Caption: Multimedia component 5
Genes (67): SIRT7, IKBKE, SPIN1, SRGAP2, ROCK1, GDF5, GPC3, MSLN, FOXE1, NTN4, BRCA1, TGFBR1, CARHSP1, RBFOX2, SECISBP2, YAP1, MAGEA3, DPYD, CCND3, TGFBI, EFNA3, UBQLN1, HMGA2, TNFSF11, RBBP4, TPM1, BMF, INPP5D, ICOSLG, PROX1, ESR1, ZFP36, EXOSC2, RPS7, DET1, DAPK1, FHIT, MT1M, EIF3A, SOCS1, TACSTD2, SRC, CD40, ABL1, BMPR1B, PRKACB, HELLS, CPEB2, DVL1, TRIM32, PICALM, SMAD1, TET2, SIRT6, CHUK, PIK3R1, CCL5, ERGIC3, SH3PXD2A, SATB2, SDC1, JAK1, SHC1, UBR5, BECN1, TFAM, IKBKB

Column: mmc5.xlsx-TotalGO-Unnamed_721
Caption: Multimedia component 5
Genes (66): TAB3, MCC, THRB, TET1, NR1H3, TIA1, CLTC, MMP9, ZNF83, IRS2, SIRT7, HDAC9, HSPA8, ONECUT2, TSPYL2, PIM1, BRCA2, NPAS3, IRF2, CCL5, DAXX, PBX2, HOXA1, CASP7, TRIM71, TREM2, RUNX2, SEMA4D, PTPRD, PTK2, XIAP, GPC3, CIAPIN1, E2F2, HIF1A, COXFA4, GRB10, BRAP, KDM4A, MASTL, DR1, CASP8, SHC1, CAV1, RUNX3, NFAT5, OTUB1, BDNF, MYBL1, PBX1, ANP32A, PPP1R10, FMR1, CSNK1A1, SND1, PAX6, TNFRSF11A, HOMEZ, CADM1, HSF2, IFT38, DTL, MRPS27, DAPK3, TMED7, PPP2R5E

Column: mmc5.xlsx-TotalGO-Unnamed_722
Caption: Multimedia component 5
Genes (66): CHUK, PKN2, GDNF, FMOD, ARHGAP19, CCL5, ADAR, FOXE1, CDKN2A, CAMK2D, BRPF3, KSR1, ID1, DRD1, TIA1, FOXN3, BMPR2, RBL1, KDM2A, SGPL1, HSD17B1, PTBP3, GREM1, NR1H3, MAP3K7, PSMD9, MYD88, HTR3E, PRPS1, DDR1, FKBP5, JAK2, CD8A, SP7, CDC42, ILF3, SPIN1, BBC3, OTUD7B, AGTR1, UBE2A, NR0B1, BRD7, TSEN15, NEO1, IFNB1, NCAM1, ILK, RASSF5, PSMG1, RAC1, HDAC1, HDAC2, ALK, PADI2, PLAUR, TLE4, POLD1, PDGFC, MDM4, BAP1, CIAPIN1, CYP2J2, CADM1, ABL1, RTN4

Column: mmc5.xlsx-TotalGO-Unnamed_723
Caption: Multimedia component 5
Genes (65): EIF4G1, ICOSLG, SLC11A2, TSPYL2, CPEB2, VEGFA, JUN, KDM3A, TGIF2, ACSL1, PTPN1, LOXL2, BAMBI, MYD88, IKBKB, KLF4, PRKCD, ARNT, BRCA1, BBC3, FGFR2, UPF2, STAT5A, MASTL, EXOSC2, TBK1, ING4, TNFSF13, NEDD4L, SDCBP2, MTHFR, CTNND1, CUL2, RXRA, TGM2, GRM4, SCAI, ACSL4, NET1, ABL2, ARL15, LGR4, CREB5, PTTG1, PIK3C2B, YBX1, PDLIM5, BCL10, ABCC2, FOXP3, SH3GL2, MTDH, THSD7A, RAB23, PSMG1, ENG, RNF43, ESR1, NR1H3, HDAC9, ROS1, ERN1, YES1, STIM1, SYCP1

Column: mmc5.xlsx-TotalGO-Unnamed_724
Caption: Multimedia component 5
Genes (67): ETV1, AGO1, TCEAL1, HDAC8, FANCA, ID1, HELLS, SOCS3, SMAD1, FGFR3, INPP5D, CAMK2D, TACSTD2, FOXJ3, NRAS, KDM4A, SNAI2, ONECUT2, GATA3, IKBKE, KDM5B, SMAD5, TRADD, NAA10, PADI2, TNKS2, ROBO1, RAB11FIP2, CPEB1, MAP3K1, HSPA1B, BMPR1B, COPS5, FUT4, GPR137B, ERN1, APOA5, HOXA9, CREBZF, FLOT1, MORC3, NAIP, SNCA, CUL2, SLC2A1, AR, DKK1, GREM1, VEZT, SFRP4, PAK4, YAP1, HRAS, TNFRSF11A, CXCR4, ITCH, BMI1, FMR1, SPRED2, PBRM1, TNK2, TBK1, HSPA8, FLOT2, BNIP3L, ECHS1, PTP4A1

Column: mmc5.xlsx-TotalGO-Unnamed_725
Caption: Multimedia component 5
Genes (66): MTHFR, SRC, AGPAT2, RAB13, FLI1, YBX1, PKN2, MYC, CIAPIN1, KDM2A, TOMM20, BAMBI, LDHA, ARIH2, CCR6, IL10, PAX6, RET, PDGFB, VEGFA, TAF9B, MRPS27, ACVR1B, MAP4K4, BCL7A, IRF9, SYK, CISH, FGFR2, ADAMTS9, ROCK1, HRAS, RERE, PRKACB, TLR4, ACSL4, TGFBR1, ITGA6, SOCS2, CYP2C8, SERPINB9, TGFBI, ERCC2, SOCS3, FZD6, KDM2B, PSAP, TCEAL1, IER2, ULBP2, UBR5, ESR1, CASP8AP2, DNAJA4, ZFP36, RXRA, HIPK1, AGO4, BMPR1B, TFAM, RAD23B, GPNMB, RASSF2, SET, JARID2, FOXP3

Column: mmc5.xlsx-TotalGO-Unnamed_726
Caption: Multimedia component 5
Genes (65): PAX6, FOXJ3, TNFAIP3, SPRY2, WNK1, ZNF83, GREM1, PIM1, WWC1, UBE2C, CDKN2A, TFEB, PAK4, FGFR3, CSNK1A1, ILF3, MYB, H2AX, RHOBTB1, SPDEF, HSPA1B, INPP5A, ATR, CREB1, YAP1, PBX2, SEMA4D, TET2, MBNL3, CTHRC1, TET1, HNRNPK, LRRFIP1, BCL10, NEDD9, CARD11, RBFOX2, SYNCRIP, EMSY, VIM, SMARCD1, SLC34A2, PSAP, SET, VEZT, SECISBP2, CYP2C19, IFIT2, FAS, RAN, NR3C2, BMI1, KLF6, VEGFC, CEMIP, NR5A2, TRIM32, CDC42, ZFPM2, EGLN1, NKX3-1, PBX1, PDGFB, SDC4, MYBL1

Column: mmc5.xlsx-TotalGO-Unnamed_727
Caption: Multimedia component 5
Genes (65): CTHRC1, BRD7, NCAM1, IRS2, UBE2I, ESR2, SPRY1, SRSF11, HDAC2, UBQLN1, PTEN, TGFBR2, PIK3R1, WDR37, TFAP2A, SMAD4, HRAS, BRCA1, PDGFC, TAB2, VLDLR, CROT, MYC, CDKN1C, HPSE, RUNX2, FGFR2, KLK6, PTP4A1, HDAC8, DICER1, LIN28A, BNIP3, TCEAL1, ATG16L1, TAF9B, DEK, STK4, ZFP36, CCDC88A, CCR6, FOXE1, GDNF, RAN, STOML2, POLR1H, CTNNBIP1, MEPE, FOXC1, SP7, NR1H4, POR, CHEK1, SYK, LRIF1, RBL1, CREBZF, DOCK4, PPM1K, VEGFA, VGLL4, SPP1, DUSP10, SDC4, KRCC1

Column: mmc5.xlsx-TotalGO-Unnamed_728
Caption: Multimedia component 5
Genes (66): NF1, POSTN, ZNF217, FOXO4, CISH, PTGS2, APOA5, STMN1, TGIF2, UBR5, RELA, ANXA1, TLE4, PRKACB, PRAP1, BCAR1, MAP3K5, CD151, ZNF611, NFIB, TTK, XPA, SOD2, TBC1D2, CCN5, TRIM32, CDK1, AKT2, POMC, ITCH, DIRAS3, CENPF, FLI1, CCL5, MXI1, MAP3K12, SSX2IP, HOXB3, SRC, YAP1, ONECUT2, SPIN1, BBC3, ADAM12, ZNF83, PLAU, SIAH1, DMTF1, TFAM, BDNF, NR1H3, CCR6, KLF12, VEGFC, IKBKB, MYB, IGF2BP2, ETV1, BCL11A, SET, FBN2, PAPPA, SECISBP2, AMOT, SREBF1, PPP1CC

Column: mmc5.xlsx-TotalGO-Unnamed_729
Caption: Multimedia component 5
Genes (66): KRCC1, NEFL, BMI1, LGALS9, MASTL, SOCS4, FOXG1, EPHA5, RNASEL, HIF3A, POLR1H, ESR1, PTPN14, CCND3, NCOA3, JAK3, RAB14, TOB2, PDHA1, ETV1, VIM, ATG12, PADI2, EIF4G1, GDNF, PTK2B, CEMIP2, STK4, PRKG1, IRS2, MBNL3, AGTR1, NCAM1, MAP3K9, CPEB1, FGFR2, IRF4, CDH5, HMGA2, NR1H4, GDF5, ZNF254, FSCN1, MYBL1, HSPA8, RDX, UHRF1, EIF4E, TCF7, BCL6, S100A8, RAB23, CASP8, PIK3CG, TRAF6, PDLIM7, HNRNPA1, NR1H3, GADD45A, PTPN1, DNAJB11, SFRP4, PRKCD, GNAI3, SDC4, PAX3

Column: mmc5.xlsx-TotalGO-Unnamed_730
Caption: Multimedia component 5
Genes (66): PROX1, CHD4, POLE3, CPEB1, RELA, MAP3K9, XRCC2, H2AX, PBRM1, MXI1, RXRA, COX18, RPS7, MTAP, CCND3, HIF1A, RECK, HLA-G, SRSF11, ESR1, BAMBI, KLK6, SOCS2, TP53BP2, IL17A, HDAC2, STMN1, ARHGAP5, STK4, SSX2IP, ADAMTS9, SPIN1, COL5A1, IGF2, HIVEP2, WT1, MAPK8, FGFR2, LCOR, TSPAN1, KDM2A, SUFU, IRF7, MAP3K14, BMAL1, SMAD1, ID1, TREM2, SH3PXD2A, SEMA4D, RAN, TGIF2, TRIM24, PBX1, MEPE, XRCC5, RAD52, KDM2B, STIM1, AKT1, LGALS9, S100A9, MYC, DAXX, ITCH, FKBP1B

Column: mmc5.xlsx-TotalGO-Unnamed_731
Caption: Multimedia component 5
Genes (66): NR1H4, CAPRIN1, IFIT2, TRPS1, DTL, DIRAS3, ABCB1, TP53INP1, CYLD, ANAPC1, AKT1, ARHGAP19, LIN28A, SLC11A2, FOXP3, TNFAIP3, ZNF493, WT1, EPHA5, ROBO1, NOVA1, ARL15, BMPR1A, RASAL2, PCBP2, IFITM5, HRAS, BNIP3L, HOXB3, IKBKB, CASP8AP2, ITCH, ENG, HSPA1B, NPAS3, DKK1, CDKN1A, MED13, MICA, SFRP4, SLITRK1, TP73, NFIA, HTR1B, PRDX6, RAB11FIP1, BTK, BCL6, CCND3, ONECUT2, ANAPC16, ERBIN, DICER1, HUWE1, INPP5D, BAP1, MASTL, AMD1, ANXA1, LDLR, MAPK8, CDX2, RPL11, RASSF1, STK40, SMAD1

Column: mmc5.xlsx-TotalGO-Unnamed_732
Caption: Multimedia component 5
Genes (64): REPIN1, SPRY2, BMPR2, GPS1, ESRRA, ERBIN, SOCS2, CXCL12, EPHA5, IL10, SPRY1, AGTR1, IGFBP3, SYK, MRPS27, ZNF611, OSTF1, FGFR1, TRIM32, RASSF8, RAC1, ABCB9, CDK19, IRAK1, CREBZF, MRPL18, TFAM, CAV1, HRAS, CASP8AP2, G3BP2, PTEN, ATF3, APAF1, SKI, ID1, FHIT, SLC31A1, DYRK2, TRPS1, TRAF3, XIAP, ZEB2, CD40, TLR4, TCF7, RAB11FIP1, SGPL1, CEMIP2, GADD45A, PSIP1, TREM2, RAB18, WBP1L, HSPA8, ARNT, AGO1, SERPINB5, GREM1, SOCS6, HNRNPK, FASLG, SELE, SMARCD1

Column: mmc5.xlsx-TotalGO-Unnamed_733
Caption: Multimedia component 5
Genes (63): STK40, NKX3-1, FUT4, SH3BGRL, IFNGR1, RAB12, PRKG1, IRS2, FLI1, MSLN, SELE, TMEM64, CDKN1C, HDAC9, MMP9, ENG, ANP32A, CXCL12, CDC40, CARD10, SLC7A6, TNFAIP3, TRAF3, CYP2J2, BMP7, PLAUR, HLA-G, CTNNBIP1, LCOR, FOXO4, LIN28B, CSNK1A1, CIT, MRPS27, ADAM9, BTRC, TRIM32, TBXA2R, PRKCZ, MAP3K12, ATG2B, TCL1A, VEGFA, NCOA3, MDM4, MAP2K7, ANK2, WWC1, FHIT, HMGA2, FOXP3, FLOT1, KLF4, RCAN1, TRIM24, UPF2, ERBB4, HERC4, GPC5, YAP1, MEF2C, SMAD5, PCGF2

Column: mmc5.xlsx-TotalGO-Unnamed_734
Caption: Multimedia component 5
Genes (65): SPIN1, NFIB, DPYD, PIK3C2B, UBQLN1, PDGFC, CDKN2A, ABL1, NLK, HDAC9, JUN, FOXM1, CHD9, SFPQ, SRR, MAPK9, RXRA, ALOX5, PIK3CD, TICAM2, YAP1, MAOA, RAB12, GDNF, SPRY1, KDM2B, WWP1, GLI3, CTNNB1, TFRC, SPRED2, E2F6, UHRF1, HNRNPK, CDK1, BMP7, NR4A3, AGO1, ENG, NFIA, LIN28A, TSPAN1, PTPN11, BDNF, MICA, PDE4B, ACVR1B, POU2F1, H2AX, AR, DET1, GRB2, MAFB, NAA10, NR2E1, CPEB3, CCL7, MAP3K9, DDR1, TRIM71, BCL2, HIF1A, FZD6, TRAF6, NCOA1

Column: mmc5.xlsx-TotalGO-Unnamed_735
Caption: Multimedia component 5
Genes (66): CYP2C8, PHLPP2, PSMD9, ELAVL1, FGFR2, PCGF2, GDNF, ITGB1, MYC, LZTS1, ANGPTL2, KDM5B, LGALS9, TGFBR1, FBN2, H2AX, AKT1, CDKN1A, NFAT5, XIAP, OSTF1, ANP32A, ATF6, PIK3R1, HIF3A, MTTP, MECP2, SLC31A1, SLC2A1, IRF4, GLI3, AGO1, CDKN1C, ETS1, ATG5, ICOSLG, EIF4G1, ETS2, EXOSC2, SNCG, UHRF1, TFEB, PDE4B, ARIH2, PDLIM5, TNFSF13B, NOVA1, IRF5, FGFRL1, FLOT1, PPP1R10, ALK, EYA1, KLF6, MAP3K14, CYBB, NR4A2, AGO4, TET2, BRCA1, DR1, FXN, DICER1, DAXX, SLIT3, NTN4

Column: mmc5.xlsx-TotalGO-Unnamed_736
Caption: Multimedia component 5
Genes (65): PCDH9, MAFB, CDKN2A, ONECUT2, COXFA4, CCN2, S100PBP, MEF2C, PBX2, BDNF, CD274, CHUK, PIK3CD, RAD50, DAPK3, FURIN, MAP3K5, SEMA4D, PTK2, LOXL2, FOXO4, SMARCA4, TGFBI, TLE4, MYC, PRDM1, FKBP1B, CASR, CISH, ITGB3, SLIT3, HMGA2, BTG3, ZNF611, UBQLN1, RAB5B, CYP2C19, YES1, CDK3, ACTB, PIK3R1, CPEB3, TDG, UBE2C, RFX6, ESRRA, ITCH, GSTP1, MASTL, MYBL1, AGO4, EPHA5, RPL11, BMPR1A, SMAD5, GNAI1, MAPK8, CYP2J2, ATG12, ULBP2, MPL, PSMD9, PPARA, YWHAZ, SOX6

Column: mmc5.xlsx-TotalGO-Unnamed_737
Caption: Multimedia component 5
Genes (66): HIF1A, HMGA2, ROBO1, JAK2, PIAS3, TRPS1, YBX1, NR5A2, ACVR1B, TMEM64, HOXB3, PTPN11, ABCC2, CD40, MAP3K14, SEMA4D, EIF3A, VEGFC, PIK3CG, LDLR, PPP1R10, ADAMTS6, PBX3, TXNIP, TNFSF11, RECK, MYLK, HDAC2, MAFB, STOML2, ITGB1, FGFR2, OTUD7B, RXRA, PTP4A3, NEO1, BMP2, GDF5, CAMK2D, KIF26B, JAK1, IFI27, RFX6, MTHFR, RUNX2, ERGIC3, FANCA, ID1, MARF1, CXCR6, FOXE1, SP7, MCM3, CD24, RBBP4, NCOA1, CCNG1, KLF12, BMPR2, JUN, SMAD5, BRCA1, COX18, SFRP4, CCNE2, DEDD

Column: mmc5.xlsx-TotalGO-Unnamed_738
Caption: Multimedia component 5
Genes (66): BMI1, IL6, PTP4A3, ACSL4, FMR1, PBX3, COL4A2, TAB2, MMP9, ADRB1, MYBL1, RBBP4, ITCH, CYP19A1, NTN4, ACVR1B, PDGFC, GRB10, FOXP3, KLF6, ZNF217, BTK, ONECUT2, INSIG1, RNF43, ZEB2, CPEB2, IGFBP3, PSMD9, ALOX5, CDK3, JMY, FOXP1, IKBKB, PIM1, IL10, TET2, ZNF248, XRCC2, CUL5, STAT5A, FURIN, FHIT, PPARA, DVL1, HIF1A, RARB, NTF3, PEA15, TSPYL2, PKP4, TNFAIP3, CYP2C8, HIF3A, ACTR2, TNK2, SMAD1, TICAM2, SIAH1, KLF4, HOMEZ, TLE4, HOXA1, FOXJ3, OTUD7B, DCUN1D2

Column: mmc5.xlsx-TotalGO-Unnamed_739
Caption: Multimedia component 5
Genes (65): MTHFR, KSR1, CD24, PKN2, RBBP4, POR, CDKN2A, ERBIN, SPRY4, MUC1, AR, TNFRSF11A, SDC4, UBE2A, EIF4G1, TET2, GRM4, PCBP2, IL34, DAXX, RBFOX2, ZNF254, HNRNPK, SFRP4, IKBKE, RCAN1, ANXA1, FGFR3, RAB23, DKK3, DET1, PTCH1, MYADM, RARB, TOPORS, PHF14, DAPK3, FKBP5, GPNMB, PADI2, NOVA1, GLI3, PDE7A, FOXP1, TAB3, TNFAIP3, CYP2C19, NRF1, ABL1, TP73, TAX1BP1, NR4A3, TRADD, HSPA8, CASP7, PTK2, HDAC2, FOXN3, FBN2, PTGS2, RXRA, HDAC1, PIM1, CD1C, BRPF3

Column: mmc5.xlsx-TotalGO-Unnamed_740
Caption: Multimedia component 5
Genes (63): PTPN1, RUNX2, KDM4A, SKI, IKBKB, PICALM, CRTC1, ERCC2, MAP3K7, IL10, RNF2, HDAC1, HDAC8, VLDLR, JARID2, DAPK3, NR0B1, CTNND1, PLAU, ABCB9, CREB5, BAMBI, FOXO3, KDM2A, TFAM, BCL10, MRPS27, HDGF, SP7, NFAT5, BMI1, IER2, KLF6, PTCH1, CDKN1C, NEO1, SOX6, YWHAZ, MUC1, DNMT1, KDM2B, CD44, BRCA1, FLOT1, PTPRD, SMAD5, LDHA, TAF9B, FOXP1, PIM1, GATM, BMPR2, IL6, TNFSF13, NR4A3, CRIP2, PIM3, SEMA4D, CHD4, PAK4, ABCA1, PCGF2, PURA

Column: mmc5.xlsx-TotalGO-Unnamed_741
Caption: Multimedia component 5
Genes (64): E2F6, KLF4, HDAC1, BGLAP, ACVR1B, MUC1, SYCP1, BAP1, WNK1, TNF, HSPA1B, AGTR1, MARF1, IGF2BP2, KDM2B, PRPS1, PRKCZ, EMSY, ZFP36, PTP4A1, EIF4E, HOXA9, CD8A, TFAM, ONECUT2, SP7, HSPA8, TNKS2, RASSF1, CPEB2, DDR1, PODXL, IRF2, SPRY2, PURA, UBQLN1, STK4, AKT2, MAP2K3, SRC, SCAI, COPS5, PCGF2, ATG2B, MYB, FUT8, DND1, RASSF5, TGFBR1, CPEB3, SMAD1, SLC16A1, PCNA, ZNF217, ZNFX1, SMAD3, MAGEA2, MAP3K1, HLA-G, RNASEL, STAT5A, PTBP3, THRB, FOXO3

Column: mmc5.xlsx-TotalGO-Unnamed_742
Caption: Multimedia component 5
Genes (62): CCL5, TET2, NRAS, ADAM9, DAPK1, IFI27, DDR1, MAP3K14, ROCK1, LGR4, AGTR1, SCAI, MYO10, VIM, TFRC, RBL1, RHOA, CYP19A1, JMY, ILK, PRAP1, CREBZF, OTUB1, PRKCZ, CDKN2A, CDK8, SYK, YES1, SETD2, PRKACB, HMGB1, SPRY2, MTTP, CTNNBIP1, PPP1R10, KRCC1, EFNA3, CYP2U1, CKAP5, PAX3, AR, RBFOX2, LATS2, JPH2, RAD23B, SMAD5, MAP4K4, CUL2, ZFP36, FBXO8, PBX2, RAD50, TRADD, HIVEP2, AGPAT2, HDAC8, UBE2A, MPL, SMAD1, SMAD3, NTRK3, SMAD4

Column: mmc5.xlsx-TotalGO-Unnamed_743
Caption: Multimedia component 5
Genes (63): E2F1, JARID2, BRCA1, ABCA1, TET3, PPP1CC, SSX2IP, HDAC8, CDC42, LZTS1, PTEN, IFI27, NCKAP1, FURIN, CYP2U1, GNA13, CUL2, BCL7A, PKIA, SNAI2, FOXJ3, CSNK1A1, GATA3, MBNL3, CCND3, XRCC5, FASLG, FAF1, PPM1K, KLF12, DRD1, ANK2, BMI1, SECISBP2, ATR, PIK3R1, ADAR, TNFRSF11A, FLI1, FOXE1, BTK, RAN, BMP2, HIPK1, MCC, RNF183, ACVR1B, RAB14, EIF4G1, CTNNBIP1, KDM2A, ABL2, NR3C2, SRC, ADAM9, PTPN1, RAD51, SP7, ZNF83, BDNF, ETS2, INPP5J, ERBIN

Column: mmc5.xlsx-TotalGO-Unnamed_744
Caption: Multimedia component 5
Genes (63): RXRA, EDN1, DKK3, CCNE2, KLK6, POU2F1, ESR2, FOXP1, CIT, NR1H4, CAPRIN1, RAB5B, SERPINB5, TRAF6, BTK, BCL7A, WDR37, SRSF11, GCSAM, TREM2, DNAJB11, SHC1, SOX6, VIM, NCOA3, TET2, WWP1, SLC22A7, MRPS27, CD274, INPP5J, EMSY, HNRNPA1, WNK1, TET1, MCM8, IRS2, SYNCRIP, COL5A2, CARD11, ONECUT2, SFPQ, IL6R, DKK1, FURIN, CCL5, CCR6, UBA7, HIF3A, PDGFC, CD8A, CXCR4, ARHGAP12, TNKS2, ELOVL1, SRC, SEMA4D, STAT1, PTTG1, XPA, IER2, PIK3CD, DND1

Column: mmc5.xlsx-TotalGO-Unnamed_745
Caption: Multimedia component 5
Genes (61): WWC1, HOXB3, VIM, TLR4, THRB, FOXP1, H2AX, NF1, TICAM2, ZEB1, KLF6, POR, RECK, TGFBR1, MYBL1, IRF5, PMEPA1, APAF1, PAK4, PIK3R1, HELLS, COL4A2, ROS1, TSPYL2, DIRAS3, ENG, MUC1, NR1H3, SMAD4, KDM3A, RBL1, TCF21, RAN, SPIN1, POMC, CCNF, TRIM71, PKIA, DEFB4B, LAMP1, SET, CD24, TP53BP2, BMPR1A, KLF12, LSP1, GRB2, TIA1, CPEB1, ITGA6, DVL1, ANXA1, LRIF1, RASSF2, CCR6, DAPK3, TCF7, AGPAT2, AGTR1, TET1, UBA7

Column: mmc5.xlsx-TotalGO-Unnamed_746
Caption: Multimedia component 5
Genes (62): RBL1, GADD45A, TPM1, ETS1, GPC3, PRKD1, INPP5F, ATF6, SLC2A1, NR0B1, KDM2B, TP73, SLC26A3, TTK, MASTL, RAN, TOPORS, CREB1, PTEN, XPA, RAB13, MYD88, TRIM24, CASR, WWP1, ADAM9, CPEB1, LOXL2, NAIP, CXCR4, DICER1, FHIT, POR, ACTB, HNF4G, TGIF2, LAMP1, HDAC2, MAP3K12, AGO1, CD151, MAGEA2, SOD2, SDCBP2, PPP1CC, ILK, SRCIN1, PRKG1, HIF3A, SMAD1, SDC4, SERPINH1, TAB3, ATG4A, SP7, CDH5, ANAPC16, IARS1, RDX, FOXO1, PRDX6, ZFP36

Column: mmc5.xlsx-TotalGO-Unnamed_747
Caption: Multimedia component 5
Genes (61): LCOR, NCOA3, NR0B1, ERGIC3, PRKAR1A, HNRNPA1, MMP9, DNM1L, TFAP2A, TSPYL2, RYR3, SLITRK1, ID1, MTOR, DYRK2, ANP32A, CCN2, SOD2, MUC1, TNK2, GCSAM, RELA, INPP5A, SH3BGRL, MTA1, TGIF2, BRD7, CASP8AP2, HDAC2, PRKD1, ITGA6, CPEB2, PIK3R1, PCNA, IKBKB, CCL5, RECK, SYK, CASP8, PLAU, HUWE1, PTK2B, CASR, THRB, ANXA2, SKI, TLR4, GNAI3, POLE3, SEMA4D, CLTC, ZNF611, NR1H4, IL17A, TCF12, ERBIN, ING4, FUT8, DICER1, ROBO1, ERN1

Column: mmc5.xlsx-TotalGO-Unnamed_748
Caption: Multimedia component 5
Genes (62): MYBL1, SNAI2, CDKN2A, BMPR1B, MYO10, MAOA, BMPR1A, PCNA, MAFB, TP53INP1, MAP3K9, FOXP3, RAB1A, POR, TP53BP2, TP73, GREM1, APAF1, LGR4, MRPS27, NFIA, MAGEA2, HOMEZ, HMGA2, IRS2, TWF1, ABL1, BNIP3, DMTF1, DKK1, PRKAA1, ILK, SUFU, NR1H3, NPNT, GPNMB, PRKG1, UHRF1, FZD3, BCL2, FLI1, HSPA8, BSG, SPRY2, MTA1, FKBP5, MYADM, DEDD, BRCA2, FZD5, RAD52, PRKCZ, LIN28A, MATR3, ERBB4, ROBO1, BAP1, PADI2, STK4, NR1H4, BCL6, PDCD10

Column: mmc5.xlsx-TotalGO-Unnamed_749
Caption: Multimedia component 5
Genes (59): BRPF3, RBAK, IFNB1, TRAF6, BSG, MAGI2, PEA15, HIF1A, TFAM, SLC31A1, CCN5, S100A8, CTNNBIP1, MAP3K9, RASSF8, HSPA1B, MTTP, FOXM1, EXOSC2, CCL7, PDGFC, ARHGAP19, XIAP, GATA3, VEGFA, PRKCD, DACT3, HDAC2, CASR, BRAP, PRDX6, ING4, APAF1, ATG4A, TCF4, RPS6KA4, TLR4, SPIN1, ATF3, APOA5, IDH1, HTR1B, MTPN, SMURF1, BRCA1, CKAP5, SPDEF, SLC34A2, HNRNPK, OSTF1, HMGA2, AKT1, CREB1, STAT1, MYC, PBX3, MAP3K12, CPEB1, SKI

Column: mmc5.xlsx-TotalGO-Unnamed_750
Caption: Multimedia component 5
Genes (58): ROBO1, EDN1, KDM4A, H2AX, CYBB, PRKCZ, FLOT1, CSNK1A1, FXN, ITGB3, PSMD9, BCL2L11, PAX6, S100A9, ARNT, LDHA, MAP3K9, RPS6KA4, SNAI2, POLE3, CCNF, ONECUT2, LRRFIP1, RASSF2, CD1C, YAP1, TTF1, EYA1, CASP8AP2, CYP2J2, FGFRL1, KDM2A, ABL1, AGTR1, PIM1, JPH2, FOXO4, IKBKB, MEF2C, ACSL1, DIO1, AKT1, CREB5, CHEK1, NCAM1, PBRM1, ZEB1, VLDLR, RND3, DYRK2, LIN28B, MASTL, SPDEF, UBR5, CARD10, IRAK1, CRKL, JAK3

Column: mmc5.xlsx-TotalGO-Unnamed_751
Caption: Multimedia component 5
Genes (58): ITCH, PTPN11, GSTP1, INPP5F, ERBB4, UHRF1, PIK3CD, HDAC6, SERPINH1, ZEB2, COPS5, CCND3, NLK, EMSY, ARHGEF2, GREM1, RASSF2, AKT1, COPS8, SLC16A1, DND1, EXOSC2, CCNE2, ADAM9, IGF2, PICALM, CDK19, PRPS1, GDF5, FOXO1, UBQLN1, DOCK4, LIN28A, AKT2, BCAR1, BAG1, ITIH5, TLR7, JUN, IGF2BP2, SPP1, FOXP3, FUT4, CTNNB1, CCL7, PDGFC, GNAI1, HDGF, BTRC, HDAC1, TTF1, IRF9, RAD50, RXRA, SMAD5, SYK, HSPA8, ATG12

Column: mmc5.xlsx-TotalGO-Unnamed_752
Caption: Multimedia component 5
Genes (60): ZEB2, ACVR1B, DRD1, BMP2, YBX1, DICER1, FOXO1, VEGFA, CYLD, VIM, MT-CO2, FZD6, NR2E1, HDAC2, KDM2A, COL4A1, CDKN1A, SERPINB9, CHD9, LCORL, BBC3, KPNA4, TFAP2A, H2AX, FOXM1, HNRNPK, ITGB3, TNFSF11, ACSL1, MTOR, JAK1, DAXX, EPHA5, RBAK, UGT2B15, PPP1R10, CYBB, HERC4, TREM2, PTK2B, MYC, COX18, JAK3, KDM4A, CYP2C8, TRAF3, MYO10, SRC, MEF2A, XRCC5, TET2, RXRA, NR4A2, HIF3A, HDAC6, BGLAP, DPYD, KLF6, FOXO4, RAD23B

Column: mmc5.xlsx-TotalGO-Unnamed_753
Caption: Multimedia component 5
Genes (59): DR1, HELLS, PSIP1, MCL1, SMAD1, RAN, DAPK3, ESRRA, PRPS1, TFEB, TFAP2A, PTK2, NFAT5, FZD3, IRS2, ESR1, EYA1, HOXA1, CASR, CDK1, CHD9, RAX, STK40, FLOT1, CYP2C19, BRCA2, GPS1, TLE4, TRAPPC2, CDC14A, LDLR, HSPA8, FOXJ3, YAP1, ITCH, RAD50, ACTR2, GDF5, NR3C2, TET1, EMSY, BTG3, CSNK1A1, HSF2, TRAF3, IGF2, TET2, SLC6A6, FZD5, IRF7, ARHGAP5, CCNF, RPL11, DAXX, GRB10, ATG7, SERPINH1, DVL1, POR

Column: mmc5.xlsx-TotalGO-Unnamed_754
Caption: Multimedia component 5
Genes (58): ZEB2, ERBIN, DMD, ACTG1, SOCS4, POSTN, CREBZF, BMPR2, MRPS27, DEK, RBL1, GRB2, CHUK, FOXN3, PDGFC, YBX1, GNAI1, DICER1, CYLD, SGPL1, NKX3-1, HMGA2, RUNX2, RPL11, CKAP5, SPIN1, EPHA5, SMURF1, TP73, WDR37, GPC3, INPP5D, NR1H4, DAPK3, SCO2, BMP2, UBQLN1, MED13, ARID2, TCEAL1, ROBO1, SERPINB5, DYRK1A, NEO1, ADAR, NCOA1, NFAT5, UHRF1, MAP3K5, TAB3, DAXX, PDGFA, CHD9, MTHFR, CCNG1, FGFR1, ECM1, CASR

Column: mmc5.xlsx-TotalGO-Unnamed_755
Caption: Multimedia component 5
Genes (59): PBX1, FZD3, PIK3CG, PPP1R10, NFAT5, ENG, NR0B1, SOCS2, BRCA2, MSLN, DIO1, ETS1, NAV3, MRPS27, DET1, MAPK9, STAT5A, BMI1, ABL2, FBN2, ECHS1, FGFR1, KDM2A, YES1, TNFSF13B, ATG5, PTK2B, BMPR2, ABCC2, ALPK2, INSIG1, SKI, APAF1, BMF, CTNND1, JAK1, TNFSF13, MYC, ROBO1, FOXC1, CIAPIN1, DVL1, TNFAIP3, WASF3, KLF4, SP7, BNIP3L, HIF1A, ZNF217, LGALS9, PPARA, FLI1, TGIF2, NF1, TFAM, RPL11, FOXJ3, SET, APOA5

Column: mmc5.xlsx-TotalGO-Unnamed_756
Caption: Multimedia component 5
Genes (61): NFIB, FMR1, RAB13, PIM1, HOXA9, PDE7A, CPEB2, MASTL, PRKAR1A, XRCC2, DKK1, SDC4, IFNB1, PCNA, MAP3K12, TXNIP, AR, VEGFC, RABEP1, OTUD7B, TPM1, SPRY4, PODXL, MAPK8, DDR1, PDGFC, ANXA1, TLR7, ERBIN, TNFAIP3, NR1I2, PRDM1, TAB3, ZNF652, TBXA2R, EIF4E, IRF7, HTR3E, EMSY, NFAT5, UBE2A, ILF2, DMTF1, HOXA1, BMPR2, YES1, PTHLH, NR4A3, RBBP8, MECP2, TRAF6, SOCS6, TRADD, TCEAL1, HMGA2, KLF4, AQP4, WWC1, SND1, TLE4, FAM91A1

Column: mmc5.xlsx-TotalGO-Unnamed_757
Caption: Multimedia component 5
Genes (60): LGR4, PDCD10, TLR4, SMARCA4, FOXN3, PRKCD, KDM2B, DNM1L, PKN2, JARID2, HSPG2, FLI1, IKBKE, VIM, ACSL1, QKI, SMN1, ITCH, CRTC1, NR1I2, ROCK1, H2AX, RASSF5, OTUD7B, CXCL2, BNIP3, SET, LIMK1, PCGF2, MAP4K4, ADRB1, PTPN1, SMAD1, ANXA1, ABL2, SCAI, ID1, NR0B1, MYCBP, IL6, TRPS1, PIK3R1, PSMD9, ARHGEF2, MAPK9, CUL2, TXNIP, SH3GL2, KLF4, RYR3, HRAS, SMAD5, AR, PRKCZ, PLAU, FMOD, PCBP2, IRF4, CASP8, BCL2
